Paper: PMC2927865
Gene lists read by software from the paper's tables and supplementary files (Rummagene). Names were converted to human gene symbols, whatever the organism studied; row order is not kept.

Column: v1.xml-Table_1-Protein_targets
Genes (14): PFDN2, UBXN1, LGALS3, TCP10L, AP2M1, TFG, PLCZ1, STAT1, USP19, GORASP1, STX6, HSPA4, RHOQ, HDAC7
